Paper: PMC4015880
Source: Rummagene, which extracts columns of genes from supplementary tables. Genes are given as human symbols even where the study used another organism, and not in the table's order.

Column: 1757-2215-7-17-S1.xlsx-Supplementary_Table_1-Supplemental_Table_I_Primer_sequences_used_in_the_Gene_Expression_Analysis
Caption: tissue samples as described above; after mechanical disruption, samples were lysed using 350 μl RA**1**  Additional file 1: Table S1Primer sequences for gene expression analysis. PCR primers were designed using Primer3 (http://primer3.sourceforge.net/) or were identified using the Harvard primer bank (http://pga.mgh.harvard.edu/primerbank/)  Click here for file
Genes (18): CXCR1, CXCL12, PTGS2, MMP2, VEGFA, IL1B, IL6, CXCL8, CYP19A1, THBS1, HGF, IL1A, IL1R1, CXCR3, CXCR4, IL6R, CXCR2, GAPDH

Column: 1757-2215-7-17.nxml--Gene_symbol
Caption: We performed RNA-sequencing to compare the transcriptome between primary EEC**1**  RNA sequencing shows significant differences in transcriptomes of the EEC16 and OSEC linesHighly expressed in EEC16HAS1NCAM1CHL1KRT19PAQR5,Y_RNAODZ2FBLN2SLC24A3CDH20MST1RSLITRK5KRT19P1CATSPER2SLC35F3CCDC85AALDH1A2NOVA1NEBLAC121334.1,KIF21AST6GALNAC3PMS2MMEL1SULT1E1PTPRDFBN2DIRAS3DSC2CD7RSPO4C3AR1Highly expressed in OSEC11H19,MIR675ARCALCRDCSTAMPRENMGPKISS1RP11-13 L2.4LEF1HOXC12DACH2LPLWNT16PPP1R14AWFDC1SOD3GSTM5MKRN3LINC00460C8orf4PPAPDC3LYPD1RCSD1, RP3-455 J7.4ITIH3MAOBHOXC11ITPRIPL1CD36KIAA1456IQGAP2
Genes (53): MMEL1, KRT19, TCIM, MST1R, TRMT9B, HOXC12, CD7, TENM2, MGP, PMS2, LPL, PTPRD, WNT16, DACH2, SLC24A3, MKRN3, MAOB, FBLN2, CD36, AR, WFDC1, CCDC85A, C3AR1, SOD3, HOXC11, ITIH3, IQGAP2, CDH20, DCSTAMP, SLITRK5, ALDH1A2, DIRAS3, FBN2, LEF1, GSTM5, ST6GALNAC3, CATSPER2, PPP1R14A, SULT1E1, LYPD1, NCAM1, CHL1, SLC35F3, ITPRIPL1, REN, RSPO4, NEBL, NOVA1, HAS1, PLPP7, CALCR, DSC2, KISS1
